Paper: PMC4363998
Source: Rummagene, which extracts columns of genes from supplementary tables. Genes are given as human symbols even where the study used another organism, and not in the table's order.

Column: s12917-014-0198-3.nxml--Parameter
Genes (5): DAP, XK, BTN1A1, HR, SGSM3
